Paper: PMC9489786
Source: Rummagene, which extracts columns of genes from supplementary tables. Genes are given as human symbols even where the study used another organism, and not in the table's order.

Column: main.nxml--m6A
Caption: Genes that differ between high-risk and low-risk groups were shown in **Table 3**  Genes that differ between high-risk and low-risk groupsSOGA1CYS1CTNND2C4orf48SOX12AL662795.2FTCDRHOVCDCA8CYP4F2NPTX2OLFML3AC137723.1RNF157RMI2RHNO1IFT57DYRK2IL2RGAP000769.1SCRN1CD24CSGALNACT1FZD7CSPP1PPP1R14DFAM133ASOX9MRC2CD44TUBA1ASPATS2CXCL5P3H4BACE2ANKRD10-IT1ABCC1CYP4A11IDO1RHPN1PDCD1CFTRNDC80CRYABIER5LCYP2C8SPRED1CBX2EPOPITX1ALOX5MCUBANGMUC13FXYD2AC009005.1COL1A2AC016885.3PLXNA3MMP7CXCL8TTC22TINAGNAA40ZDHHC1ANTXR1NBL1NCEH1CRYBB1BCL9LITGAMKCNE4CDKN2AS100A11BHMTMGAT5MARCKSL1LAMP5CSF1PAGE2PNMA1MUC1ARL4CLAMA5ADGRD1CEACAM6NFE2L3TREM2PTAFRRBL1CASC9SPINT1-AS1SLC2A5AC245100.3NCAPHMAELMEX3APCSK1SUSD1TMIESFRP2TNCUPP2LMNB1TPPP3MARCKSPRAMEPLBD1HAUS6STK39ETNPPLDCAF16PLAURCYBBCIDECCOL6A3TMC4TUBA3CCHST3MIR3189INAVALINC02768LINC00665BCL2A1SPRING1AC079466.1CCNFRASA3RAI1MKI67NUMBLFUT4PPP1R13LZIC2DUOXA2CNTRLUGT1A3OIP5CHRNA4SEC14L2WFDC2ARHGAP11AADH4TM6SF2ARL6IP6HMOX1NCS1DBN1CRMP1APOBEC3CCD109PROM1ADGRE5BIRC5UNC13DVSIG4SLC39A10SLC13A5CENPARPP25DCXR-DTSERPINH1ZFPM2-AS1CCND2GOLM1SLC1A5ABRTLCD3AFMO1SERPINE2TUBB4ACDK1KCNK5DDR1C16orf89TMEM132ACLDN10MT2AEZH2DTX3HLA-DQB2SLC22A1TTC36MEP1AARHGAP33F13A1UCA1XXYLT1TPX2SFRP4TMEM165ADORA2BP1GPX8ARL14MAD2L1LINC00844HAVCR2PAFAH1B3PLEKITGB1-DTCHD3APOC3AC016735.1COL5A1NCAPD2LTO1CHIT1CDK19ITGAVCREB3L1SLC6A8LRFN4HAPLN3LIFMCM6RUNX1FCGBPSLC9A1AGR2B3GNT7VGLL4SKA1EMBMTF2PLEKHB1MEIS2AC111000.4AC012065.2GTSE1HOXB7PRKXDBF4POF1BPI3RBPJLWFDC21PCOL3A1ZWINTMNDABIRC3KRT19OSMRGNMTNPAS2AL161668.4INCENPTHSD4MACROH2A2ISLRCYP2C9PLK1CPA2ETV4TPM4UHRF1MFAP2FAM83A-AS1LINC01702HPXTMEM54CD7PTGESCDCA5MCM4CDKN3LINC02041PTGFRNCCL25AC092868.1SLC6A9PKP3ZNF667-AS1CYP2B6TUBA1CSOX4MIR210HGPTTG1MXRA8CTSCSEPTIN5SPP1ZNF468FDCSPMTHFD2MIR4292FZD1LOXL1PFKPPYCR1TMEM237ADH1BTROAPSPINT2UNC5BFCER1GZNF731PCCNB2AQP8PLEKHA2SLC27A5SCD5RASSF8AC239800.2AREGHKDC1HSPA7DMPKTMEM45AENDOD1KRT17HROBRENFBXO32MAFA-AS1LINC00205CTSKRNF145FNBP1LETV5TMEM65ENAHFAM241BRAVER2LPCAT4GCASLC1A7AL355102.4TREHOGFRL1APOFPFKFB3NRAVKNTC1ASF1BCERCAMDAB2SCAMP5LINC01287CAPN6E2F5CENPOBHLHE41HAGLRHK2RHOQHIF1AIGLV7-46CDC6IGHV3-43ABHD17CPDX1JAG1CLIC3KCTD17MSCTRAIPFBXO5LPCAT1TOP2AF2RL1NR1I3SGPP2IGFBP6EIF5A2PPT1WASF1MAP3K21SLC6A6TSPAN15ADAMTS9PODXL2CYP2A7P3H3CHST11DDX11TNFRSF21FXYD3RELNSPDEFSLC7A7ACTL8HSD11B1INHATMEM51DSG2CDKN1CPIGSSTK17BNIBAN1PLAUCDH24SMC4GPLD1LAPTM4BSH3BP1CMTM3LAMB1PRR11C1orf116S100A6BICC1GUCY1A1SHCBP1PRC1HILPDAFABP5LYPD1UBE2TGCNT3QSOX1SPINDOCRBMS2GAL3ST1BASP1FLNCSLC2A6SLC29A4C6orf223IGFBP3EXO1NT5DC2CHST1GBP5MSI2GLIS2ALOX5APSLC10A1LIMCH1SYT13DNASE1L3CFHR4STC2MT1XP1MT2P1CDT1TTKCSAG1TMSB4XP8FOXQ1FOLR1CHAF1BSKA3AC105118.1BICDL1NUF2TUBB6FKBP10IGKV1OR2-108B3GNT5LINC02608SSX1LTBGNPDA1LINC01436DRAM1PROK1ANKRD1LPAR2SYKCYP3A43HID1SLC25A47AC008549.1CYP1A2ST6GALNAC4RCC2VCANZBTB12FABP3LTBP1MACIRENTPD2ICAM1S100A9RNF144ABAK1TTRKCNQ1LPAKIF2CMT1AEMILIN2CDK4TFF1ASNSGMIPCDCA3AKR1B1TTYH3PRTFDC1CACNG4MAGEB2ZNF28PKDCCANKRD52FANCEMT1XFCN3KLF5ITIH5ITGA3WWTR1SLAMF8MMP9CRABP2RRADZNF385APIP4P2HDAC7LRRC8BMFSD2ATM4SF20WDR72SOD3PHF19KITLG [...]
Genes (17): FMR1, FTO, HNRNPA2B1, HNRNPC, LRPPRC, METTL14, METTL16, METTL3, RBM15, RBM15B, RBMX, VIRMA, WTAP, YTHDC1, YTHDC2, YTHDF1, YTHDF2

Column: main.nxml--gene
Genes (1017): AACS, ABCA3, ABCC1, ABCC4, ABHD17C, ABR, ACSM2A, ACSS1, ACTL8, ADAM17, ADAM8, ADAM9, ADAMTS9, ADAP1, ADCY1, ADGRD1, ADGRE5, ADGRG1, ADH1B, ADH4, ADRA2A, ADRA2C, AGR2, AGRN, AKR1B1, ALDH3B1, ALDOA, ALOX5, ALOX5AP, ALPI, AMIGO2, ANG, ANKRD1, ANKRD52, ANLN, ANO1, ANTXR1, ANXA13, ANXA4, ANXA5, APLP1, APOA5, APOBEC3C, APOC3, APOF, AQP8, AREG, ARHGAP11A, ARHGAP33, ARHGEF2, ARHGEF25, ARL14, ARL4C, ARL6IP6, ARMCX1, ARMCX2, ARMCX6, ASAH1, ASAP1, ASF1B, ASNS, ASPDH, ASPM, ASRGL1, ATP13A2, ATP1A1, ATP1B3, AURKB, AZGP1, B3GNT3, B3GNT5, B3GNT7, B3GNT9, B4GALNT4, B4GALT5, BACE2, BAK1, BAMBI, BASP1, BCL2A1, BCL9, BCL9L, BHLHE41, BHMT, BICC1, BICDL1, BIRC3, BIRC5, BMAL2, BSPRY, BUB1, BUB1B, C12orf75, C16orf89, C19orf33, C1orf116, C2CD4A, C4orf46, CA12, CA9, CABYR, CACNG4, CAD, CAPN6, CARMIL1, CASP2, CBX2, CCDC9B, CCL25, CCL28, CCNB1, CCNB2, CCND2, CCNE1, CCNF, CD109, CD24, CD44, CD7, CDC20, CDC25A, CDC25C, CDC45, CDC6, CDC7, CDCA3, CDCA4, CDCA5, CDCA7, CDCA7L, CDCA8, CDH24, CDK1, CDK19, CDK4, CDKN1C, CDKN2A, CDKN3, CDR2L, CDT1, CEACAM6, CENPA, CENPF, CENPH, CENPM, CENPO, CENPU, CENPW, CEP170, CEP55, CERCAM, CFHR4, CFTR, CHAF1B, CHD3, CHEK1, CHGA, CHIT1, CHML, CHRNA4, CHST1, CHST11, CHST2, CHST3, CHST4, CIDEC, CKAP2L, CKS2, CLDN10, CLDN4, CLEC11A, CLGN, CLIC3, CLIP2, CLIP3, CLSTN1, CMTM3, CMTM4, CNDP1, CNTRL, COL16A1, COL1A1, COL1A2, COL3A1, COL4A5, COL5A1, COL6A3, COL9A2, COMP, CORO2A, COXFA4L2, COXFA4L3, CPA2, CPNE7, CPVL, CRABP2, CREB3L1, CRHBP, CRMP1, CRYAB, CRYBB1, CRYGS, CSAG1, CSF1, CSGALNACT1, CSPP1, CSTPP1, CTAG2, CTH, CTHRC1, CTNND2, CTSC, CTSE, CTSK, CTSV, CTTNBP2NL, CXCL1, CXCL5, CXCL6, CXCL8, CYBA, CYBB, CYP1A2, CYP1B1, CYP2A13, CYP2A6, CYP2A7, CYP2B6, CYP2C8, CYP2C9, CYP39A1, CYP3A4, CYP3A43, CYP4A11, CYP4A22, CYP4F2, CYP8B1, CYRIB, CYS1, DAB2, DBF4, DBN1, DCAF16, DCDC2, DCLRE1B, DCXR, DDR1, DDX11, DEPDC1B, DES, DKK1, DLG3, DLGAP5, DMKN, DMPK, DNASE1L3, DNER, DNMT1, DPYSL3, DRAM1, DSG2, DTL, DTX3, DUOX2, DUOXA2, DUSP9, DYRK2, E2F3, E2F5, ECT2, EGLN3, EHF, EIF5A2, ELF4, ELOVL7, EMB, EMILIN2, EMP3, ENAH, ENDOD1, ENO2, ENTPD2, EPCAM, EPHB6, EPO, EPS8L3, ERLN, ERP27, ESPL1, ESRP1, ETNPPL, ETV4, ETV5, EVC, EXO1, EZH2, F13A1, F2RL1, F3, F9, FAAP24, FABP3, FABP5, FAM117B, FAM133A, FAM241B, FANCD2, FANCE, FANCI, FBLIM1, FBLN1, FBXL19, FBXO32, FBXO5, FCER1G, FCGBP, FCGR2A, FCGR3A, FCN2, FCN3, FDCSP, FERMT1, FGD6, FGFR1, FGFR3, FIBIN, FJX1, FKBP10, FLNA, FLNC, FMNL1, FMNL2, FMO1, FMOD, FNBP1L, FNDC5, FOLR1, FOXJ1, FOXM1, FOXQ1, FSCN1, FTCD, FUT4, FXYD2, FXYD3, FYB1, FZD1, FZD6, FZD7, G6PC1, G6PD, GAL3ST1, GBA3, GBP5, GCA, GCGR, GCNT3, GINS1, GLIS2, GLS, GLS2, GLYAT, GLYATL1, GMIP, GNMT, GNPDA1, GOLM1, GP2, GPC4, GPD1L, GPD2, GPLD1, GPNMB, GPRC5B, GPRIN1, GPX8, GRAMD1A, GRAMD1B, GRB7, GSDME, GSTP1, GTSE1, GTSF1, GUCA2A, GUCY1A1, GYS2, H2AC25, H2AC7, HAPLN3, HAUS6, HAVCR2, HDAC7, HENMT1, HES4, HGFAC, HHIPL2, HID1, HIF1A, HILPDA, HJURP, HK2, HKDC1, HLA-DOA, HLA-DQB2, HMGA1, HMGB2, HMMR, HMOX1, HNF1B, HOMER3, HOXB7, HPD, HPR, HPX, HRG, HROB, HSD11B1, HSD17B13, HSD17B6, HTRA3, ICAM1, IDO1, IER3, IER5L, IFFO2, IFT140, IFT57, IGF2BP1, IGFBP3, IGFBP6, IGSF23, IGSF3, IKBKE, IL18, IL2RB, IL2RG, IL4I1, IMPDH1, INAVA, INCENP, INHA, IQGAP1, IQGAP3, ISLR, ISYNA1, ITGA2, ITGA3, ITGAM, ITGAV, ITGB4, ITIH5, ITPR3, JAG1, KCNE4, KCNJ11, KCNK5, KCNQ1, KCTD17, KEL, KIF11, KIF12, KIF18B, KIF20A, KIF23, KIF2A, KIF2C, KIF4A, KIFC1, KIRREL1, KIRREL2, KITLG, KLF5, KNTC1, KRT17, KRT19, KRT20, KRT23, KRT80, LAD1, LAIR1, LAMA5, LAMB1, LAMC1, LAMC2, LAMP5, LAPTM4B, LCAT, LDAF1, LDHB, LECT2, LGALS9, LHFPL2, LIF, LILRB4, LIMCH1, LIMK1, LINGO1, LMNB1, LMNB2, LOX, LOXL1, LPA, LPAR2, LPCAT1, LPCAT4, LRCOL1, LRFN4, LRIG3, LRRC1, LRRC8B, LTB, LTBP1, LTO1, LYPD1, MAB21L2, MACIR, MACROH2A2, MAD2L1, MAEL, MAGEA12, MAGEA3, MAGEA6, MAGEB2, MAGEC2, MAMLD1, MAP3K21, MAPK13, MAPRE1, MARCKS, MARCKSL1, MARVELD1, MCM2, MCM3, MCM4, MCM6, MCM8, MCUB, MDFI, MEIS2, MELK, MELTF, MEP1A, MEX3A, MFAP2, MFSD2A, MFSD6, MGAT5, MICAL1, MISP, MKI67, MLANA, MLLT11, MMD, MMP1, MMP11, MMP12, MMP14, MMP2, MMP7, MMP9, MNDA, MOB3B, MOGAT2, MPZL1, MRC2, MROH2A, MSC, MSI2, MSLN, MT1A, MT1E, MT1X, MT2A, MTCL2, MTF2, MTHFD2, MTMR2, MUC1, MUC13, MUC20, MUC5B, MUC6, MXRA5, MXRA8, MYBL2, MYLIP, MYO10, MYOF, MYRF, NAA40, NAALADL1, NBEAL2, NBL1, NCAPD2, NCAPG, NCAPG2, NCAPH, NCDN, NCEH1, NCF2, NCK2, NCS1, NDC80, NDE1, NDN, NDRG1, NEK2, NEMP1, NEO1, NEURL3, NFE2L3, NHSL3, NIBAN1, NIBAN2, NICOL1, NKD2, NMB, NPAS2, NPNT, NPTX2, NQO1, NR1I3, NRM, NRSN2, NSD2, NT5DC2, NTS, NUAK2, NUF2, NUMBL, NUP210, NUSAP1, NXPH4, OGFRL1, OIP5, OLFM4, OLFML2B, OLFML3, OPN1SW, ORC1, OSBPL3, OSMR, OXCT1, P3H3, P3H4, PAEP, PAFAH1B3, PAGE2, PAPLN, PAQR4, PAQR5, PAQR8, PBK, PCK1, PCLAF, PCSK1, PCSK1N, PDCD1, PDE4A, PDE7A, PDGFRA, PDP1, PDX1, PELI1, PFKFB3, PFKP, PFN2, PGAP4, PHF19, PHLDA2, PI3, PIGS, PIP4P2, PITX1, PKDCC, PKIB, PKM, PKMYT1, PKP3, PLA2G7, PLAGL2, PLAU, PLAUR, PLBD1, PLCB1, PLCD3, PLEK, PLEKHA2, PLEKHB1, PLEKHB2, PLEKHG2, PLGLB2, PLK1, PLP2, PLPP2, PLTP, PLXNA1, PLXNA3, PMEPA1, PNMA1, PNMA5, PODXL2, POF1B, POLA1, POSTN, POU2AF3, PPM1H, PPP1R13L, PPP1R14D, PPP1R18, PPT1, PRAME, PRC1, PRKX, PROK1, PROM1, PRR11, PRR15L, PRSS2, PRSS22, PRTFDC1, PSRC1, PTAFR, PTGDS, PTGES, PTGFR, PTGFRN, PTHLH, PTK7, PTPRC, PTPRS, PTTG1, PYCR1, QSOX1, RAB25, RAB31, RAB3IL1, RACGAP1, RAD51, RAD51AP1, RAI1, RAP1GAP, RARRES1, RASA3, RASEF, RASSF8, RAVER1, RAVER2, RBBP8, RBL1, RBMS2, RBP2, RBPJL, RCAN3, RCC2, RDH16, RELN, REN, RENBP, RFLNA, RGS1, RGS2, RHBDF2, RHEX, RHNO1, RHOQ, RHOV, RHPN1, RMI2, RNF144A, RNF145, RNF157, RNF24, ROBO1, RPP25, RRAD, RRM2, RTL6, RTL8B, RUNX1, S100A11, S100A6, S100A8, S100A9, SAA1, SAA2, SAA2-SAA4, SAMD5, SAMSN1, SCAMP5, SCD5, SCPEP1, SCRN1, SCTR, SDS, SEC14L2, SEL1L3, SEMA6A, SEPTIN5, SERPINA11, SERPINC1, SERPINE2, SERPINH1, SERPINI1, SFRP2, SFRP4, SFRP5, SFXN3, SGPP2, SH3BP1, SH3PXD2B, SH3RF1, SH3YL1, SHCBP1, SINHCAF, SIPA1L3, SKA1, SKA3, SLAMF7, SLAMF8, SLC10A1, SLC12A2, SLC13A5, SLC16A3, SLC1A5, SLC1A7, SLC22A1, SLC25A24, SLC25A47, SLC27A5, SLC29A4, SLC2A1, SLC2A5, SLC2A6, SLC34A2, SLC36A1, SLC38A1, SLC39A10, SLC41A1, SLC44A3, SLC6A13, SLC6A6, SLC6A8, SLC6A9, SLC75A1, SLC7A1, SLC7A10, SLC7A5, SLC7A7, SLC7A8, SLC9A1, SLCO3A1, SMARCD3, SMC4, SMIM10, SMIM22, SMOX, SNAP25, SOD3, SOX12, SOX4, SOX9, SPATS2, SPC25, SPDEF, SPDL1, SPHK1, SPINDOC, SPINT1, SPINT2, SPP1, SPP2, SPRED1, SPRING1, SRC, SRPX2, SSX1, ST6GALNAC4, STC2, STK17B, STK26, STK39, STMN1, STMN2, STX3, SULF1, SUSD1, SYK, SYT13, SYT8, TACC3, TACSTD2, TAT, TC2N, TCF19, TEAD2, TEAD4, TEDC2, TES, TESC, TFF1, TFF2, TGFA, TGFB1, TGFB3, THSD4, TIMP2, TINAG, TLCD3A, TLDC2, TM4SF1, TM4SF20, TM6SF2, TMC4, TMC5, TMC6, TMED3, TMEM132A, TMEM156, TMEM158, TMEM165, TMEM201, TMEM237, TMEM44, TMEM45A, TMEM51, TMEM54, TMEM65, TMEM74B, TMIE, TMPRSS3, TNC, TNFAIP2, TNFRSF11B, TNFRSF19, TNFRSF21, TNFSF13B, TOP2A, TOR4A, TPM2, TPM4, TPPP3, TPX2, TRAIP, TREH, TREM2, TRIM16, TRIM45, TRIM47, TRIM71, TRIP13, TRNP1, TROAP, TSPAN15, TTC22, TTC36, TTC39A, TTK, TTLL4, TTR, TTYH3, TUBA1A, TUBA1B, TUBA1C, TUBA3C, TUBB2B, TUBB4A, TUBB6, TUSC3, TYMS, TYRO3, UAP1L1, UBE2C, UBE2T, UCHL1, UGT1A3, UGT2B10, UHRF1, UNC13D, UNC5B, UPP2, UROC1, USH1C, VANGL1, VCAN, VGLL4, VLDLR, VNN2, VSIG1, VSIG4, VTCN1, WASF1, WDR54, WDR72, WDR76, WDR91, WFDC2, WIPF1, WNK2, WWTR1, XXYLT1, YBX3, YEATS2, ZBTB12, ZDHHC1, ZG16, ZIC2, ZNF213, ZNF28, ZNF292, ZNF320, ZNF385A, ZNF468, ZNF83, ZSWIM4, ZSWIM5, ZWINT
